Paper: PMC9512003
Source: Rummagene, which extracts columns of genes from supplementary tables. Genes are given as human symbols even where the study used another organism, and not in the table's order.

Column: peerj-10-13852-s003.xlsx-Sheet1-Target; peerj-10-13852-s004.xlsx-Sheet1-Term
Caption: Targets of phellodendrine  Click here for additional data file
Genes (95): ABCB1 ABCC1 ABCG2 ACHE ADRA1A ADRA1B ADRA1D ADRA2A ADRA2C ADRB1 ADRB2 ADRB3 AKR1B1 AKR1B10 ASAH1 AURKA BCHE CA1 CA2 CA7 CALM1 CCNB3 CCNE1 CDK5R1 CHEK1 CHRM1 CHRM3 CHRM4 CHRM5 CHRNA3 CHRNA4 CHRNB4 CLK1 DHCR7 DPP4 DRD1 DRD2 DRD3 DRD4 DRD5 DYRK1A DYRK1B EPHB4 ERN1 ESR1 ESR2 ESRRA ESRRB F3 FASN HCRTR1 HCRTR2 HSD17B2 HSP90AB1 HTR1A HTR2A HTR2B HTR6 HTR7 JUN KCNH2 KCNN1 KCNN2 KCNN3 KIF11 MAOA MTNR1A MTNR1B NCOA1 NCOA2 OPRD1 OPRK1 OPRM1 PARP1 PIK3CA PIM1 PRCP PSEN2 PTGS1 PTGS2 PTPRCAP RAF1 RBBP9 RPS6KB1 SCN5A SIGMAR1 SLC18A2 SLC47A1 SLC6A2 SLC6A3 SLC6A4 SLC9A1 TBXA2R TRPM8 WEE1

Column: peerj-10-13852-s002.xlsx-Sheet1-Gene_Symbol
Caption: Common targets between phellodendrine-related targets and inflammation-related targets  Click here for additional data file
Genes (654): A2ML1 ABCA3 ABCB1 ABCB11 ABCB4 ABCG2 ACAN ACE ACKR2 ACVR1 ADA ADA2 ADAM17 ADAR ADIPOQ ADRB2 AFP AGER AIM2 AIRE AKT1 ALB ALOX15 ALOX5 ANXA1 ANXA5 AP1S3 APC APOA1 APOE APOH APOL1 AQP4 ARG1 ATG16L1 ATP12A ATP4A B2M BACH2 BANK1 BCL2 BCL6 BDNF BGLAP BLK BMP6 BPI BRCA2 BTK BTNL2 C1R C1S C3 C4A C4B C5 C5AR1 CALCA CALR CAMP CAPN5 CARD14 CARD9 CARMIL2 CASP1 CASP10 CASP3 CASP8 CASR CAT CCDC39 CCDC40 CCK CCL11 CCL13 CCL17 CCL2 CCL20 CCL21 CCL22 CCL24 CCL26 CCL3 CCL4 CCL5 CCL7 CCN2 CCNO CCR1 CCR2 CCR3 CCR4 CCR5 CCR6 CCR7 CCR9 CD14 CD163 CD19 CD244 CD247 CD27 CD274 CD28 CD36 CD4 CD40 CD40LG CD44 CD46 CD55 CD69 CD79A CD80 CD81 CD86 CD8A CDH1 CDKN1A CFAP298 CFB CFH CFHR2 CFI CFTR CHI3L1 CHUK CIITA CLC CLEC7A COL17A1 COL1A1 COL2A1 COL7A1 COMP CP CPA1 CR1 CR2 CREB1 CRP CSF1 CSF2 CSF3 CTLA4 CTNNB1 CTRC CTSB CTSC CTSG CX3CL1 CX3CR1 CXCL1 CXCL10 CXCL11 CXCL12 CXCL13 CXCL2 CXCL5 CXCL8 CXCL9 CXCR1 CXCR2 CXCR3 CXCR4 CXCR5 CYBA CYBB CYBC1 CYSLTR1 DDX41 DEFB1 DEFB4A DMD DNAAF1 DNAAF11 DNAAF19 DNAAF2 DNAAF3 DNAAF4 DNAAF5 DNAH1 DNAH11 DNAH5 DNAH9 DNAI1 DNAI2 DNAL1 DNASE1 DNASE1L3 DOCK8 DPP4 DPYD DRC1 DRC4 DSG1 DSP DUOX2 EDN1 EGF EGFR ELANE ELN ENG ENO1 EPCAM EPRS1 EPX ERAP1 ERBB2 ESR1 ETS1 F13A1 F2 F2RL1 F3 F5 FAM13A FAS FASLG FBN1 FCGR1A FCGR2A FCGR2B FCGR3A FCGR3B FERMT1 FGF10 FGF2 FGF23 FGFR2 FGFR3 FLG FLNA FLNC FN1 FOS FOXJ1 FOXP3 GAPDH GATA3 GCG GDNF GFAP GGT1 GHRL GJA1 GJB2 GJB6 GNE GPR35 GPT GSTM1 GUSB GZMB H2AC18 HAMP HAVCR1 HAVCR2 HFE HGF HIF1A HLA-A HLA-B HLA-C HLA-DPA1 HLA-DPB1 HLA-DQA1 HLA-DQB1 HLA-DRB1 HLA-G HMGB1 HMGCR HMOX1 HNMT HP HPS1 HRH1 HSD3B7 HSPA4 HSPD1 HTR1A HYDIN ICAM1 ICOS ICOSLG IDO1 IFIH1 IFNA1 IFNA2 IFNAR1 IFNB1 IFNG IFNGR1 IGF1 IKBKB IKBKG IL10 IL10RA IL10RB IL11 IL12A IL12B IL12RB1 IL12RB2 IL13 IL15 IL16 IL17A IL17F IL17RA IL18 IL18R1 IL1A IL1B IL1R1 IL1RAPL2 IL1RN IL2 IL21 IL21R IL22 IL23A IL23R IL27 IL2RA IL2RB IL3 IL32 IL33 IL33R IL36RN IL37 IL4 IL4R IL5 IL6 IL6R IL7 IL7R IL9 INAVA INS IRAK1 IRAK4 IRF1 IRF3 IRF5 IRF8 IRGM ITGA4 ITGA6 ITGAL ITGAM ITGAX ITGB2 ITGB4 JAK1 JAK2 JAK3 JAZF1 JUN KDR KIAA0319L KLRC4 KLRK1 KNG1 KRAS KRT10 KRT18 KRT19 KRT8 LACC1 LACTB LAMA3 LAMB3 LAMC2 LBP LCK LCN2 LEP LGALS1 LMNA LPIN2 LPL LRBA LRP1 LTA LTF MADCAM1 MAPK1 MAPK14 MAPK8 MBL2 MBP MBTPS2 MCIDAS MECP2 MEFV MICA MIF MME MMEL1 MMP1 MMP12 MMP13 MMP2 MMP3 MMP8 MMP9 MOG MPO MPZ MRAP MS4A2 MST1 MTHFR MTOR MUC1 MUC16 MUC2 MUC5AC MUC5B MVK MX1 MYD88 NCF1 NCF2 NCF4 NCSTN NFE2L2 NFKB1 NFKB2 NFKBIA NFKBIL1 NGF NLRC4 NLRP1 NLRP12 NLRP3 NLRP6 NME8 NOD1 NOD2 NOS2 NOS3 NOX1 NPPB NR1H3 NR1H4 NR3C1 ODAD1 ODAD2 ODAD3 ODAD4 OTULIN P2RX7 PADI4 PDCD1 PDE4A PECAM1 PGM3 PI3 PIK3CA PIK3CG PLA2G2A PLA2G7 PLCG2 PLEC PLG PMM2 POLA1 POMC PON1 POU2AF1 PPARA PPARG PRF1 PRG2 PRKCD PRKCQ PROCR PRSS1 PRSS2 PRTN3 PSEN1 PSMB4 PSMB8 PSMB9 PSTPIP1 PTEN PTGDR2 PTGER2 PTGS1 PTGS2 PTH PTPN2 PTPN22 PTPRC PTX3 PXK PYCARD RAC1 RARRES2 RASGRP1 RBCK1 RBP3 RBP4 REG3A REL RELA RELN RET RETN RIGI RIPK1 RIPK2 RNASE3 RNASEH2A RNASEH2B RNASEH2C RNF31 RSPH1 RSPH3 RSPH4A RSPH9 RTEL1 S100A12 S100A8 S100A9 SAA1 SAA4 SAG SAMD9 SAMHD1 SCGB1A1 SELE SELL SELP SELPLG SERPINA1 SERPINA3 SERPINA6 SERPINB1 SERPINC1 SERPINE1 SFTPA1 SFTPA2 SFTPC SFTPD SH2D1A SHARPIN SIRT1 SLC11A1 SLC17A5 SLC22A4 SLC9A3 SLPI SMAD3 SMAD4 SMAD7 SOCS1 SOCS3 SOD1 SOD2 SPAG1 SPINK1 SPINK5 SPP1 SST STAT1 STAT3 STAT4 STAT6 STING1 SULT1A3 SYK TAC1 TACR1 TAP1 TAP2 TBK1 TBX21 TCF4 TEK TERT TF TFRC TGFB1 TGFB2 TGFB3 TGFBR1 TGFBR2 TGM2 THBD TICAM1 TIMP1 TJP1 TLR1 TLR10 TLR2 TLR3 TLR4 TLR5 TLR6 TLR7 TLR8 TLR9 TNF TNFAIP3 TNFAIP6 TNFRSF10A TNFRSF11B TNFRSF13B TNFRSF13C TNFRSF1A TNFRSF1B TNFRSF4 TNFSF11 TNFSF12 TNFSF13B TNFSF15 TNFSF4 TNIP1 TP53 TPMT TPO TRAF3 TRAF3IP2 TREM1 TREX1 TRIM21 TRPV1 TSLP TTC7A TTR TYK2 TYR UBAC2 UBE2L3 UMOD UNC93B1 USB1 VCAM1 VDR VEGFA VIP VWF WAS WIPF1 XDH XIAP ZAP70 ZMYND10

Column: peerj-10-13852-s002.xlsx-Sheet1-Drugbank
Caption: Common targets between phellodendrine-related targets and inflammation-related targets  Click here for additional data file
Genes (103): ABCB1 ABCB11 ABCC1 ABCC2 ABCC4 ABCG2 AKR1C1 ALB ALOX5 AMACR ANXA1 ASIC1 ATOX1 BCL2 CASP1 CASP3 CASR CCND1 CES2 CFTR CSNK2A1 CYP11B1 CYP11B2 CYP17A1 CYP1A1 CYP1A2 CYP1B1 CYP2A6 CYP2B6 CYP2C18 CYP2C19 CYP2C8 CYP2C9 CYP2D6 CYP2E1 CYP3A4 CYP3A43 CYP3A5 CYP3A7 CYP4A11 DAO DHFR ECI1 EDNRA FABP2 GP1BA HCAR2 HSD11B1 HSD11B2 HSD3B1 HSPA5 IKBKB KCNN4 KCNQ2 KCNQ3 KLK1 KLK6 LRP2 MYC NAT2 NFKBIA NOS2 NR0B1 NR1I2 NR3C1 PCNA PLA2G2A PLAT PLAU PPARA PPARG PRSS1 PRSS2 PRSS3 PTGIS PTGS1 PTGS2 RPS6KA3 S100A7 SCN4A SERPINA6 SHBG SLC15A1 SLC16A1 SLC22A11 SLC22A6 SLC22A8 SLCO1A2 SLCO1B1 SLCO1B3 SLCO1C1 SLCO2B1 SMO ST14 THBD TNFAIP6 TP53 TTR UGT1A1 UGT1A3 UGT1A6 UGT2B4 UGT2B7

Column: peerj-10-13852-s002.xlsx-Sheet1-OMIM
Caption: Common targets between phellodendrine-related targets and inflammation-related targets  Click here for additional data file
Genes (153): ABCB4 ACKR1 ACKR2 ADIPOQ ALOX5 ANGPT2 ANXA1 ATG16L1 BID C5 C5AR2 CAMP CASP1 CAV1 CBLB CCL27 CCL5 CCL7 CCR5 CCR6 CD1D CD44 CFB CFH CGAS CHUK CRH CRLF2 CRP CXCL12 CXCR2 DEFB4A DMD DPP4 EIF2AK4 F10 F2R F2RL1 FABP4 FADD FASLG FOXP3 HAMP HFE HIF1A HMGB1 HMOX1 ICOS ICOSLG IDO1 IGF1 IKBKB IKBKG IL10 IL11 IL11RA IL12A IL12B IL13 IL17A IL17F IL18 IL1A IL1B IL21 IL21R IL22 IL23A IL24 IL27 IL27RA IL3 IL33 IL33R IL4R IL5 IL6 IL9 IRAK3 ITGAV ITGB6 LRRC19 LTA4H LTBR MAP3K8 MAPK8 MIF MMP12 MMP2 MMP9 MRC1 MYD88 NAMPT NFE2L2 NFKB1 NFKBIA NLRP3 NMU NMUR1 NOD1 NOD2 NR1H3 NR5A2 OTULIN PGF PIK3CG PLA2G7 PPARG PSMB8 PTGER4 PTGS1 PTGS2 PTPN6 RAC1 RC3H1 RIPK1 RIPK3 S100A8 S100A9 S1PR3 SCN10A SELENOS SELP SELPLG SERPINA1 SHARPIN SIGIRR SLC39A14 SPI1 SPP1 STAT3 STING1 TET2 TGFB1 TLR2 TLR4 TLR9 TNFAIP3 TNFRSF1A TNFRSF25 TNFSF10 TNFSF14 TNFSF15 TP53 TRPA1 TRPM2 TRPV1 TSLP VDR VEGFA XBP1 ZBP1 ZC3H12A

Column: peerj-10-13852-s002.xlsx-Sheet1-Unnamed_4
Caption: Common targets between phellodendrine-related targets and inflammation-related targets  Click here for additional data file
Genes (18): ABCB1 ABCB11 ABCG2 ALB BCL2 CASP3 CASR CFTR NOS2 NR3C1 PLA2G2A PPARA PRSS1 PRSS2 SERPINA6 THBD TNFAIP6 TTR

Column: peerj-10-13852-s002.xlsx-Sheet1-Unnamed_9
Caption: Common targets between phellodendrine-related targets and inflammation-related targets  Click here for additional data file
Genes (9): ALOX5 ANXA1 CASP1 IKBKB NFKBIA PPARG PTGS1 PTGS2 TP53

Column: peerj-10-13852-s002.xlsx-Sheet1-Unnamed_11
Caption: Common targets between phellodendrine-related targets and inflammation-related targets  Click here for additional data file
Genes (93): ABCB4 ACKR2 ADIPOQ ATG16L1 C5 CAMP CCL5 CCL7 CCR5 CCR6 CD44 CFB CFH CHUK CRP CXCL12 CXCR2 DEFB4A DMD DPP4 F2RL1 FASLG FOXP3 HAMP HFE HIF1A HMGB1 HMOX1 ICOS ICOSLG IDO1 IGF1 IKBKG IL10 IL11 IL12A IL12B IL13 IL17A IL17F IL18 IL1A IL1B IL21 IL21R IL22 IL23A IL27 IL3 IL33 IL33R IL4R IL5 IL6 IL9 MAPK8 MIF MMP12 MMP2 MMP9 MYD88 NFE2L2 NFKB1 NLRP3 NOD1 NOD2 NR1H3 OTULIN PIK3CG PLA2G7 PSMB8 RAC1 RIPK1 S100A8 S100A9 SELP SELPLG SERPINA1 SHARPIN SPP1 STAT3 STING1 TGFB1 TLR2 TLR4 TLR9 TNFAIP3 TNFRSF1A TNFSF15 TRPV1 TSLP VDR VEGFA

Column: peerj-10-13852-s002.xlsx-Sheet2-Gene_Symbol; peerj-10-13852-s001.xlsx-Sheet1-Target_of_Inflammatation
Caption: Common targets between phellodendrine-related targets and inflammation-related targets  Click here for additional data file
Genes (781): A2ML1 ABCA3 ABCB1 ABCB11 ABCB4 ABCC1 ABCC2 ABCC4 ABCG2 ACAN ACE ACKR1 ACKR2 ACVR1 ADA ADA2 ADAM17 ADAR ADIPOQ ADRB2 AFP AGER AIM2 AIRE AKR1C1 AKT1 ALB ALOX15 ALOX5 AMACR ANGPT2 ANXA1 ANXA5 AP1S3 APC APOA1 APOE APOH APOL1 AQP4 ARG1 ASIC1 ATG16L1 ATOX1 ATP12A ATP4A B2M BACH2 BANK1 BCL2 BCL6 BDNF BGLAP BID BLK BMP6 BPI BRCA2 BTK BTNL2 C1R C1S C3 C4A C4B C5 C5AR1 C5AR2 CALCA CALR CAMP CAPN5 CARD14 CARD9 CARMIL2 CASP1 CASP10 CASP3 CASP8 CASR CAT CAV1 CBLB CCDC39 CCDC40 CCK CCL11 CCL13 CCL17 CCL2 CCL20 CCL21 CCL22 CCL24 CCL26 CCL27 CCL3 CCL4 CCL5 CCL7 CCN2 CCND1 CCNO CCR1 CCR2 CCR3 CCR4 CCR5 CCR6 CCR7 CCR9 CD14 CD163 CD19 CD1D CD244 CD247 CD27 CD274 CD28 CD36 CD4 CD40 CD40LG CD44 CD46 CD55 CD69 CD79A CD80 CD81 CD86 CD8A CDH1 CDKN1A CES2 CFAP298 CFB CFH CFHR2 CFI CFTR CGAS CHI3L1 CHUK CIITA CLC CLEC7A COL17A1 COL1A1 COL2A1 COL7A1 COMP CP CPA1 CR1 CR2 CREB1 CRH CRLF2 CRP CSF1 CSF2 CSF3 CSNK2A1 CTLA4 CTNNB1 CTRC CTSB CTSC CTSG CX3CL1 CX3CR1 CXCL1 CXCL10 CXCL11 CXCL12 CXCL13 CXCL2 CXCL5 CXCL8 CXCL9 CXCR1 CXCR2 CXCR3 CXCR4 CXCR5 CYBA CYBB CYBC1 CYP11B1 CYP11B2 CYP17A1 CYP1A1 CYP1A2 CYP1B1 CYP2A6 CYP2B6 CYP2C18 CYP2C19 CYP2C8 CYP2C9 CYP2D6 CYP2E1 CYP3A4 CYP3A43 CYP3A5 CYP3A7 CYP4A11 CYSLTR1 DAO DDX41 DEFB1 DEFB4A DHFR DMD DNAAF1 DNAAF11 DNAAF19 DNAAF2 DNAAF3 DNAAF4 DNAAF5 DNAH1 DNAH11 DNAH5 DNAH9 DNAI1 DNAI2 DNAL1 DNASE1 DNASE1L3 DOCK8 DPP4 DPYD DRC1 DRC4 DSG1 DSP DUOX2 ECI1 EDN1 EDNRA EGF EGFR EIF2AK4 ELANE ELN ENG ENO1 EPCAM EPRS1 EPX ERAP1 ERBB2 ESR1 ETS1 F10 F13A1 F2 F2R F2RL1 F3 F5 FABP2 FABP4 FADD FAM13A FAS FASLG FBN1 FCGR1A FCGR2A FCGR2B FCGR3A FCGR3B FERMT1 FGF10 FGF2 FGF23 FGFR2 FGFR3 FLG FLNA FLNC FN1 FOS FOXJ1 FOXP3 GAPDH GATA3 GCG GDNF GFAP GGT1 GHRL GJA1 GJB2 GJB6 GNE GP1BA GPR35 GPT GSTM1 GUSB GZMB H2AC18 HAMP HAVCR1 HAVCR2 HCAR2 HFE HGF HIF1A HLA-A HLA-B HLA-C HLA-DPA1 HLA-DPB1 HLA-DQA1 HLA-DQB1 HLA-DRB1 HLA-G HMGB1 HMGCR HMOX1 HNMT HP HPS1 HRH1 HSD11B1 HSD11B2 HSD3B1 HSD3B7 HSPA4 HSPA5 HSPD1 HTR1A HYDIN ICAM1 ICOS ICOSLG IDO1 IFIH1 IFNA1 IFNA2 IFNAR1 IFNB1 IFNG IFNGR1 IGF1 IKBKB IKBKG IL10 IL10RA IL10RB IL11 IL11RA IL12A IL12B IL12RB1 IL12RB2 IL13 IL15 IL16 IL17A IL17F IL17RA IL18 IL18R1 IL1A IL1B IL1R1 IL1RAPL2 IL1RN IL2 IL21 IL21R IL22 IL23A IL23R IL24 IL27 IL27RA IL2RA IL2RB IL3 IL32 IL33 IL33R IL36RN IL37 IL4 IL4R IL5 IL6 IL6R IL7 IL7R IL9 INAVA INS IRAK1 IRAK3 IRAK4 IRF1 IRF3 IRF5 IRF8 IRGM ITGA4 ITGA6 ITGAL ITGAM ITGAV ITGAX ITGB2 ITGB4 ITGB6 JAK1 JAK2 JAK3 JAZF1 JUN KCNN4 KCNQ2 KCNQ3 KDR KIAA0319L KLK1 KLK6 KLRC4 KLRK1 KNG1 KRAS KRT10 KRT18 KRT19 KRT8 LACC1 LACTB LAMA3 LAMB3 LAMC2 LBP LCK LCN2 LEP LGALS1 LMNA LPIN2 LPL LRBA LRP1 LRP2 LRRC19 LTA LTA4H LTBR LTF MADCAM1 MAP3K8 MAPK1 MAPK14 MAPK8 MBL2 MBP MBTPS2 MCIDAS MECP2 MEFV MICA MIF MME MMEL1 MMP1 MMP12 MMP13 MMP2 MMP3 MMP8 MMP9 MOG MPO MPZ MRAP MRC1 MS4A2 MST1 MTHFR MTOR MUC1 MUC16 MUC2 MUC5AC MUC5B MVK MX1 MYC MYD88 NAMPT NAT2 NCF1 NCF2 NCF4 NCSTN NFE2L2 NFKB1 NFKB2 NFKBIA NFKBIL1 NGF NLRC4 NLRP1 NLRP12 NLRP3 NLRP6 NME8 NMU NMUR1 NOD1 NOD2 NOS2 NOS3 NOX1 NPPB NR0B1 NR1H3 NR1H4 NR1I2 NR3C1 NR5A2 ODAD1 ODAD2 ODAD3 ODAD4 OTULIN P2RX7 PADI4 PCNA PDCD1 PDE4A PECAM1 PGF PGM3 PI3 PIK3CA PIK3CG PLA2G2A PLA2G7 PLAT PLAU PLCG2 PLEC PLG PMM2 POLA1 POMC PON1 POU2AF1 PPARA PPARG PRF1 PRG2 PRKCD PRKCQ PROCR PRSS1 PRSS2 PRSS3 PRTN3 PSEN1 PSMB4 PSMB8 PSMB9 PSTPIP1 PTEN PTGDR2 PTGER2 PTGER4 PTGIS PTGS1 PTGS2 PTH PTPN2 PTPN22 PTPN6 PTPRC PTX3 PXK PYCARD RAC1 RARRES2 RASGRP1 RBCK1 RBP3 RBP4 RC3H1 REG3A REL RELA RELN RET RETN RIGI RIPK1 RIPK2 RIPK3 RNASE3 RNASEH2A RNASEH2B RNASEH2C RNF31 RPS6KA3 RSPH1 RSPH3 RSPH4A RSPH9 RTEL1 S100A12 S100A7 S100A8 S100A9 S1PR3 SAA1 SAA4 SAG SAMD9 SAMHD1 SCGB1A1 SCN10A SCN4A SELE SELENOS SELL SELP SELPLG SERPINA1 SERPINA3 SERPINA6 SERPINB1 SERPINC1 SERPINE1 SFTPA1 SFTPA2 SFTPC SFTPD SH2D1A SHARPIN SHBG SIGIRR SIRT1 SLC11A1 SLC15A1 SLC16A1 SLC17A5 SLC22A11 SLC22A4 SLC22A6 SLC22A8 SLC39A14 SLC9A3 SLCO1A2 SLCO1B1 SLCO1B3 SLCO1C1 SLCO2B1 SLPI SMAD3 SMAD4 SMAD7 SMO SOCS1 SOCS3 SOD1 SOD2 SPAG1 SPI1 SPINK1 SPINK5 SPP1 SST ST14 STAT1 STAT3 STAT4 STAT6 STING1 SULT1A3 SYK TAC1 TACR1 TAP1 TAP2 TBK1 TBX21 TCF4 TEK TERT TET2 TF TFRC TGFB1 TGFB2 TGFB3 TGFBR1 TGFBR2 TGM2 THBD TICAM1 TIMP1 TJP1 TLR1 TLR10 TLR2 TLR3 TLR4 TLR5 TLR6 TLR7 TLR8 TLR9 TNF TNFAIP3 TNFAIP6 TNFRSF10A TNFRSF11B TNFRSF13B TNFRSF13C TNFRSF1A TNFRSF1B TNFRSF25 TNFRSF4 TNFSF10 TNFSF11 TNFSF12 TNFSF13B TNFSF14 TNFSF15 TNFSF4 TNIP1 TP53 TPMT TPO TRAF3 TRAF3IP2 TREM1 TREX1 TRIM21 TRPA1 TRPM2 TRPV1 TSLP TTC7A TTR TYK2 TYR UBAC2 UBE2L3 UGT1A1 UGT1A3 UGT1A6 UGT2B4 UGT2B7 UMOD UNC93B1 USB1 VCAM1 VDR VEGFA VIP VWF WAS WIPF1 XBP1 XDH XIAP ZAP70 ZBP1 ZC3H12A ZMYND10

Column: peerj-10-13852-s001.xlsx-Sheet1-Two_database_targets_of_Phellodendron_00291
Caption: Common targets  Click here for additional data file
Genes (88): ABCB1 ABCC1 ABCG2 ACHE ADRA1A ADRA1B ADRA1D ADRA2A ADRA2C ADRB1 ADRB2 ADRB3 AKR1B1 AKR1B10 ASAH1 AURKA BCHE CA1 CA2 CA7 CALM1 CHEK1 CHRM1 CHRM3 CHRM4 CHRM5 CLK1 DHCR7 DPP4 DRD1 DRD2 DRD3 DRD4 DRD5 DYRK1A DYRK1B EPHB4 ERN1 ESR1 ESR2 ESRRA ESRRB F3 FASN HCRTR1 HCRTR2 HSD17B2 HSP90AB1 HTR1A HTR2A HTR2B HTR6 HTR7 JUN KCNH2 KCNN1 KCNN2 KCNN3 KIF11 MAOA MTNR1A MTNR1B NCOA1 NCOA2 OPRD1 OPRK1 OPRM1 PARP1 PIK3CA PIM1 PRCP PTGS1 PTGS2 PTPRCAP RAF1 RBBP9 RPS6KB1 SCN5A SIGMAR1 SLC18A2 SLC47A1 SLC6A2 SLC6A3 SLC6A4 SLC9A1 TBXA2R TRPM8 WEE1

Column: peerj-10-13852-s001.xlsx-Sheet1-Unnamed_3
Caption: Common targets  Click here for additional data file
Genes (12): ABCB1 ABCC1 ABCG2 ADRB2 DPP4 ESR1 F3 HTR1A JUN PIK3CA PTGS1 PTGS2
